Gene lists read by software from the paper's tables and supplementary files (Rummagene). Names were converted to human gene symbols, whatever the organism studied; row order is not kept.

Genes (6): EGF, KRAS, MAP2K4, PIK3CA, PIK3R1, PTEN
Column: 41598_2025_93192_MOESM2_ESM.pdf-0-Unnamed_1

Genes (6): ARID1A, ARID2, EGF, IDH1, NCOR1, TET1
Column: 41598_2025_93192_MOESM2_ESM.pdf-1-Gene

Genes (5): ARID4A, EGFR, EZH2, MSH6, TP53
Column: 41598_2025_93192_MOESM2_ESM.pdf-2-Gene

Genes (5): AFF3, APC, MSH3, RNF43, SMAD4
Column: 41598_2025_93192_MOESM2_ESM.pdf-4-Gene

Genes (5): AFF4, ATR, BRCA1, CDKN1B, CTNNB1
Column: 41598_2025_93192_MOESM2_ESM.pdf-5-Gene

Paper: PMC11904213
